Gene lists read by software from the paper's tables and supplementary files (Rummagene). Names were converted to human gene symbols, whatever the organism studied; row order is not kept.

Genes (10): KDM4C EHMT2 NSD2 KMT5C KDM4B DOT1L EHMT1 NSD1 KMT5B KDM1A
Column: main.nxml--Target
Caption: (Thermo Scientific) was performed using an Eppendorf Realplex Master Cycler and custom DNA primers (**Table 1**)  Primer sequences for PCR analysesKDM1AKDM4A Variant 1KDM4A Variant 2KDM4BKDM4CEHMT1EHMT2NSD1NSD2SUV420H1SUV420H2DOT1L

Paper: PMC7677713
